Paper: PMC12023494
Source: Rummagene, which extracts columns of genes from supplementary tables. Genes are given as human symbols even where the study used another organism, and not in the table's order.

Column: 12931_2025_3233_MOESM1_ESM.docx-0-Gene
Genes (9): MT-ND5 IL6 IL5 SLC25A5 GAPDH IL13 ETS2 IFIH1 ISG15
